Gene lists read by software from the paper's tables and supplementary files (Rummagene). Names were converted to human gene symbols, whatever the organism studied; row order is not kept.

Genes (1104): AAR2, AARS1, AARSD1, AASDHPPT, ABCE1, ABCF2, ABCF3, ABHD5, ACAA2, ACAD9, ACADM, ACADVL, ACAP1, ACAT2, ACLY, ACO2, ACOT2, ACOT7, ACOT9, ACSF3, ACSL1, ACSL4, ACTB, ACTBL2, ACTC1, ACTL6A, ACTN1, ACTN4, ACTR1A, ACTR2, ACTR3, ACY1, ADARB1, ADH5, ADH6, ADK, ADPRS, ADRM1, ADSL, ADSS2, AFG2B, AFG3L2, AGMAT, AHCY, AHCYL1, AHSA1, AIFM1, AIMP1, AIMP2, AIP, AK2, AKR1A1, AKR1B1, AKR1C1, AKR1C3, AKT1S1, ALDH18A1, ALDH1B1, ALDH2, ALDH3A1, ALDH3A2, ALDH7A1, ALDH8A1, ALKBH3, AMDHD2, ANAPC7, ANP32A, ANP32B, ANP32E, ANXA1, ANXA11, ANXA2, ANXA3, ANXA4, ANXA5, ANXA6, ANXA7, AP1M1, AP2M1, AP3M1, APEH, API5, APMAP, APOL2, ARC, ARCN1, ARFGAP1, ARHGAP1, ARMCX3, ARPC1A, ARPC1B, ARSA, ART4, ASB6, ASNS, ASPH, ASS1, ATAD3A, ATAD3B, ATG3, ATIC, ATL2, ATL3, ATP1B1, ATP1B3, ATP5F1B, ATP5F1C, ATP6V1A, ATP6V1B2, ATP6V1D, ATP6V1E1, ATXN10, B4GALT1, BAG3, BASP1, BCAT1, BCAT2, BCCIP, BCKDK, BCL2L1, BLMH, BLOC1S3, BLVRA, BPNT1, BRIX1, BSG, BUB3, BYSL, BZW1, BZW2, C5orf22, C9orf40, C9orf78, CACYBP, CAD, CALR, CALU, CANX, CAPG, CAPN2, CAPRIN1, CAPZA1, CAPZA2, CAPZB, CARF, CARM1, CARS1, CASK, CASP8, CAST, CAT, CAVIN1, CAVIN3, CBR1, CBS, CCDC178, CCDC43, CCDC47, CCDC51, CCDC6, CCNB1, CCNB2, CCT3, CCT4, CCT5, CCT6A, CCT6B, CCT7, CCT8, CD2AP, CD2BP2, CD44, CDC123, CDC34, CDC37, CDC73, CDK2, CDK4, CDK7, CDK9, CDV3, CELF1, CEP55, CFAP57, CHAF1B, CHMP2A, CHMP4A, CHMP5, CHORDC1, CIAO1, CIAPIN1, CKAP2, CKAP4, CKB, CLIC1, CLNS1A, CLP1, CLPB, CLPTM1L, CLTA, CLTB, CLTCL1, CMSS1, CNN2, CNOT11, CNP, COASY, COLGALT1, COPB1, COPE, COPG1, COPS2, COPS3, COPS4, COQ8A, COQ9, CORO1C, CPA3, CPN1, CPNE2, CPNE3, CPS1, CPSF3, CPSF6, CPSF7, CRK, CS, CSDE1, CSNK1A1, CSNK2A1, CSNK2A2, CST7, CSTF1, CSTF2, CTBP2, CTDSPL, CTH, CTNNA1, CTPS1, CTSD, CTSZ, CTTN, CUL3, CUL4A, CWC27, CX3CR1, CYB5R3, CYC1, CYCS, CYP1B1, CYP2U1, DAG1, DAP3, DARS1, DAZAP1, DBN1, DBR1, DBT, DCTN2, DDI2, DDOST, DDRGK1, DDX1, DDX17, DDX19A, DDX21, DDX39A, DDX3X, DDX5, DDX6, DECR1, DEK, DFFA, DHODH, DHX9, DIMT1, DKC1, DLAT, DLD, DLG3, DLST, DNAJA2, DNAJA3, DNAJA4, DNAJB11, DNAJB4, DNAJC2, DNAJC21, DNAJC7, DNAJC8, DNAJC9, DPP3, DPYSL2, DRAP1, DRG1, DRG2, DTWD1, DYNC1LI1, DYNC1LI2, EBNA1BP2, ECH1, EEF1A1, EEF1A2, EEF1B2, EEF1D, EEF1G, EEF2, EFHD2, EFTUD2, EHD2, EHD4, EIF2A, EIF2AK2, EIF2B2, EIF2B4, EIF2D, EIF2S3, EIF3A, EIF3B, EIF3C, EIF3D, EIF3E, EIF3F, EIF3G, EIF3H, EIF3I, EIF3J, EIF3L, EIF3M, EIF4A1, EIF4A2, EIF4A3, EIF4B, EIF5, EIF5B, ELAVL1, ELP3, EMC2, EMD, EMG1, ENG, ENO1, ENO3, EPHX1, EPRS1, EPS8L2, ERAL1, ERAP2, ERCC1, ERGIC3, ERLEC1, ERLIN1, ERLIN2, ERO1A, ERP44, ESD, ETFA, EWSR1, EXOC8, EXOSC2, EXOSC6, EXOSC8, EXOSC9, EZR, FAF2, FAHD2A, FAM50A, FAM76A, FAN1, FARSB, FASTKD4, FBXO7, FDPS, FDXR, FEN1, FERMT2, FH, FHIP1B, FIGNL1, FKBP10, FKBP4, FKBP8, FKBP9, FLAD1, FLNA, FLNB, FN3KRP, FOXN3, FTH1, FTL, FTO, FUBP1, FUBP3, FUS, G3BP1, G3BP2, G6PD, GALK1, GALNT2, GANAB, GART, GATAD2A, GATAD2B, GBE1, GCN1, GDA, GDI2, GEN1, GFM1, GFUS, GIPC1, GLOD4, GLRX3, GLS, GLUD1, GMPPB, GMPS, GNAI2, GNAI3, GNB1, GNB4, GNE, GNL3L, GNPDA1, GNS, GORASP2, GOT1, GOT2, GPATCH11, GPD2, GPI, GPKOW, GPS1, GRSF1, GRWD1, GSK3B, GSS, GSTP1, GTF2B, GTF2E1, GTF2E2, GTF2F1, GTF2I, GTPBP10, GTPBP4, H1-10, H1-2, H1-4, H2AC8, H3C1, HADH, HADHB, HARS1, HAT1, HAUS8, HDAC1, HDAC2, HDGF, HDHD5, HIBADH, HIBCH, HLA-A, HLA-B, HMBS, HMG20B, HMGB1, HMGN5, HMOX2, HNRNPA0, HNRNPA1, HNRNPA2B1, HNRNPA3, HNRNPAB, HNRNPC, HNRNPD, HNRNPF, HNRNPH1, HNRNPH2, HNRNPH3, HNRNPK, HNRNPL, HNRNPR, HNRNPU, HNRNPUL1, HP1BP3, HPDL, HROB, HSD17B12, HSD17B8, HSDL2, HSP90AA1, HSP90AB1, HSP90B1, HSPA5, HSPA8, HSPA9, HSPD1, HSPH1, HTATIP2, IARS1, IBA57, IDH1, IDH2, IDH3A, IDH3B, IGF2BP1, IGF2BP3, IK, ILF2, ILF3, ILK, ILKAP, IMMT, IMPDH1, IMPDH2, INPP5E, INTS2, IPO5, IQGAP1, IRF2BP1, IRGQ, ISOC1, IST1, ISY1, ITGA3, ITGA6, ITGB1, IVD, JUP, KARS1, KDM6A, KHDRBS1, KHSRP, KIFC1, KLC1, KPNA1, KPNA2, KPNA3, KPNA4, KPNA6, KPNB1, KRT18, KTI12, KYNU, L2HGDH, LAMP1, LANCL1, LAP3, LASP1, LDHA, LDHB, LETM1, LIMA1, LMAN1, LMAN2, LOX, LPP, LRPAP1, LRPPRC, LRRC59, LRRFIP1, LRWD1, LSG1, LUC7L2, LYAR, MAP2K1, MAP4, MAPK1, MAPRE1, MARCKSL1, MAT2B, MBD3, MBNL1, MCAT, MCCC1, MCCC2, MCM2, MCM3, MCM4, MCM5, MCM6, MCM7, MCMBP, MDH1, MDH2, ME1, MECR, MEMO1, METAP2, METTL1, MFAP1, MFN1, MISP, MKI67, MOCOS, MORF4L1, MPG, MPST, MRE11, MRM1, MRPL15, MRPL38, MRPL39, MRPL44, MRPL45, MRPS22, MRPS35, MRPS5, MRPS9, MRTO4, MSN, MT-CO2, MTA2, MTDH, MTHFD1, MTO1, MTRR, MVB12A, MYG1, MYH10, MYH9, MYOF, NACA, NAE1, NAF1, NAMPT, NANS, NAP1L1, NAP1L4, NAPA, NARS2, NASP, NBEA, NCBP1, NCLN, NDC80, NDE1, NDUFA9, NDUFAF5, NDUFAF7, NDUFS1, NDUFS2, NECAP2, NELFB, NELFCD, NELFE, NFATC2IP, NFS1, NHERF1, NIBAN2, NIF3L1, NLN, NMD3, NMRAL1, NMT1, NONO, NOSIP, NPEPPS, NPM1, NQO1, NRBP1, NSF, NSFL1C, NSMCE3, NSUN2, NSUN4, NT5C2, NT5DC1, NUCB1, NUCB2, NUCLEOLIN, NUDC, NUDT10, NUF2, NUP50, NUP54, NUP62, NUSAP1, NXN, OCIAD1, OGDH, OLA1, ORC3, OTUB1, OTULIN, OXCT1, OXCT2, P4HA1, P4HB, PA2G4, PAAF1, PABPC1, PABPC1L, PABPC5, PABPN1, PACSIN2, PACSIN3, PAF1, PAFAH1B1, PAICS, PAIP1, PAK2, PALLD, PALMD, PAPSS1, PARP1, PARVA, PBDC1, PBK, PCBP1, PCBP2, PCK2, PCNA, PCYT1A, PDCD4, PDHA1, PDHB, PDIA4, PDIA6, PDLIM5, PDXK, PDXP, PELO, PEPD, PFKL, PFKP, PGAM5, PGD, PGK1, PGM1, PGP, PHAX, PHB1, PI4K2A, PIP4K2C, PIR, PITPNB, PKM, PLAA, PLCB3, PLEC, PLIN3, PLK1, PLOD1, PLS1, PLS3, PMPCB, PNKP, PNPT1, PODXL, POFUT1, POLA2, POLB, POLD2, POLR1C, POLR1E, POLR2C, POR, POTEE, PPA1, PPA2, PPIE, PPOX, PPP1CA, PPP1CB, PPP1R2, PPP1R7, PPP2CA, PPP2R1A, PPP2R2A, PPP3CA, PPP4C, PPP5C, PRCC, PRDX1, PRDX2, PRDX3, PRDX6, PRIM1, PRIM2, PRKACA, PRKCI, PRKCSH, PRMT5, PRPF19, PRPF31, PRPS1, PRPS2, PRPSAP1, PRPSAP2, PRRC1, PSIP1, PSMA2, PSMA4, PSMA7, PSMC1, PSMC3, PSMC4, PSMC5, PSMC6, PSMD1, PSMD11, PSMD12, PSMD13, PSMD14, PSMD2, PSMD3, PSMD4, PSME2, PSME3, PSME3IP1, PSMG1, PSPC1, PTBP1, PTEN, PTER, PTGES2, PTGR1, PTPN1, PURB, PYCR1, PYCR2, QTRT1, RABEP2, RABGGTB, RACK1, RAD23A, RAD23B, RAE1, RALY, RAN, RAP1GDS1, RARS1, RBBP4, RBM4, RBM7, RBMX, RCC1, RCN1, RDX, REPIN1, RFC2, RFC3, RFC4, RIMOC1, RNASEH2A, RO60, RPA1, RPAP3, RPL10A, RPL11, RPL13, RPL13A, RPL15, RPL18, RPL22, RPL23A, RPL29, RPL5, RPL6, RPL7, RPL7A, RPL8, RPLP0, RPN1, RPN2, RPRD1A, RPRD1B, RPS10, RPS11, RPS2, RPS3A, RPS4X, RPS5, RPS7, RPS8, RPSA, RRM1, RRM2, RRP15, RTCB, RUVBL1, RUVBL2, SAAL1, SAC3D1, SAMM50, SCAMP3, SCARB1, SCCPDH, SDCBP, SEC23A, SEC23B, SEC62, SEPTIN10, SEPTIN11, SEPTIN7, SERBP1, SERPINB1, SERPINB5, SERPINB6, SERPINH1, SET, SETD3, SF1, SF3A1, SF3A2, SF3A3, SF3B1, SF3B2, SFXN1, SGF29, SGTA, SH2D4A, SH3GL1, SH3GLB1, SHMT1, SHMT2, SKIC8, SLC1A5, SLC25A11, SLC25A13, SLC25A19, SLC25A3, SLC25A5, SLC3A2, SMARCA4, SMARCD1, SMARCD2, SMARCE1, SMS, SMU1, SMUG1, SND1, SNRNP40, SNRNP70, SNRPA, SNRPB, SNW1, SNX1, SNX2, SNX5, SNX6, SORD, SPAST, SPDL1, SPTAN1, SPTBN1, SQOR, SRFBP1, SRP68, SRP72, SRRM2, SRSF10, SRSF2, SRSF4, SRSF6, SRSF7, SSB, ST13, STAMBP, STIP1, STK25, STOML2, STRAP, STUB1, STX10, STX12, STXBP1, SUCLA2, SUCLG1, SUCLG2, SUGP1, SUGT1, SYAP1, SYNE1, TAF15, TARDBP, TARS1, TBCE, TBL1XR1, TCEA1, TCHH, TCOF1, TCP1, TCP11L1, TES, TFG, TFRC, THOP1, THSD1, THUMPD1, THUMPD3, TIPRL, TKFC, TKT, TMEM43, TMOD3, TNPO1, TOE1, TOM1, TOMM34, TOMM40, TOP2A, TOR1A, TOR1AIP1, TPD52L2, TPI1, TPM3, TPMT, TPP1, TPR, TPX2, TRA2A, TRA2B, TRAP1, TRIM4, TRIP13, TRMT1, TRMT10C, TRMT5, TRMT6, TRMT61A, TRNT1, TRUB1, TSFM, TSG101, TSLIG3A, TSLIG3B, TSNAX, TST, TTC1, TTC33, TTI2, TUBA1C, TUBA4A, TUBB, TUBB3, TUBB4B, TUBB6, TUBG1, TUFM, TWF1, TWF2, TXLNA, TXLNG, TXNL1, U2AF2, UAP1, UAP1L1, UBA1, UBA3, UBE2R2, UBE2Z, UBFD1, UBLCP1, UBQLN2, UBQLN4, UBXN1, UFD1, UGDH, UGP2, ULK3, UNG, UQCRC1, UQCRC2, UROD, USP5, VARS1, VASP, VAT1, VCL, VCP, VDAC2, VIM, VPS26A, VPS35, VPS4A, VPS4B, VTA1, WARS1, WASL, WBP2, WDR1, WDR18, WRAP53, XPA, XPNPEP1, XRCC6, XRN2, YARS1, YBX1, YBX3, YTHDF2, YTHDF3, YWHAE, YWHAG, YWHAQ, YWHAZ, ZC3H15, ZFAND1, ZNF207, ZNF326, ZNF622, ZYX
Column: pone.0058456.s007.xls-3_No_Change_with_MG132-Unnamed_1

Genes (30): ABI1, ACSS1, ALPI, ARFGAP1, CCDC6, CRKL, DBR1, DNAAF9, DYNC1I2, DYNC1LI1, DYNC1LI2, EHD1, FERMT2, ITGA6, LIMA1, MARCKS, MARCKSL1, NFATC2IP, NUCKS1, NUP35, OAT, PALMD, RRM2, RTN4, TPD52L2, TRUB1, UNG, YWHAH, ZNF428, ZYX
Column: pone.0058456.s005.xls-1_Increase_in_S-Unnamed_1
Caption: as no change. These ratios, as well as the log2 transformations, are reported in **Tables S1**  Combined protein IDs and quantitation ratios for the G1 to S dataset. (XLS)  Click here for additional data file

Genes (485): ABCC3, ACAD9, ACADVL, ACAP1, ACO2, ACOT8, ACSF3, ACTN1, ACTN4, ADGRG1, ADH5, ADH6, ADSL, AK2, AKAP8, ALB, ALDH18A1, ALDH3A2, ALKBH3, ALYREF, ANKRD30A, APMAP, APOE, APOL2, ARMC1, ARMCX3, ARPC1B, ASCC3, ASPH, ATAD3A, ATAD3B, ATL3, ATP1B1, ATXN10, AURKA, AURKB, BCKDK, BCL2L1, BRIX1, BST2, C9orf40, CACYBP, CALU, CANX, CAPRIN1, CAST, CAVIN1, CAVIN3, CCDC180, CCDC51, CCN1, CCNB1, CCNB2, CCT6B, CDCA5, CDKN2A, CEP55, CHAF1B, CIAO1, CKAP2, CKAP4, CLTCL1, CLU, CMSS1, COLGALT1, CORO1C, CPA4, CPNE2, CPT1A, CRTAP, CSE1L, CSNK2A2, CTSZ, CWC27, CYB5R3, CYC1, CYCS, CYP2U1, CYRIB, DAG1, DAP3, DAZAP1, DCD, DDB1, DDX1, DDX17, DDX18, DDX39A, DDX3X, DDX42, DDX47, DDX5, DDX52, DHODH, DHX9, DIMT1, DKC1, DLST, DMD, DNAJA4, DNAJB1, DNAJB11, DNAJC21, DPM1, DRAP1, EBNA1BP2, ECI2, EEF1D, EFTUD2, EHD2, EIF2A, EIF3M, EIF4A2, EIF5, EIF6, ELAVL1, ELOC, EMG1, ENAM, ERAL1, ERAP2, ERGIC1, ERGIC3, ERLEC1, ERLIN1, ERLIN2, ERO1A, ETFB, EWSR1, EXOC8, F5, FBL, FBXO7, FIP1L1, FLOT2, FOXN3, FUS, G6PD, GFM1, GFUS, GLG1, GLT8D1, GMPS, GNL3, GNPDA1, GNS, GPM6A, GPT2, GRWD1, GTF2E1, GTF2I, GTPBP10, GTPBP4, H1-10, H1-2, H1-4, H2AC12, H2AX, H2BC13, H2BC17, H2BC18, H2BC26, H3-5, H3C1, H4C16, HARS2, HDLBP, HGH1, HIBCH, HLA-A, HMGB1, HNRNPA0, HNRNPA1, HNRNPA2B1, HNRNPA3, HNRNPAB, HNRNPC, HNRNPCL1, HNRNPD, HNRNPF, HNRNPH1, HNRNPH2, HNRNPH3, HNRNPL, HNRNPR, HNRNPU, HP1BP3, HSDL2, HSP90B1, HSPA1A, HSPA1L, HSPB1, HSPD1, HSPH1, HTATIP2, IARS1, IDH3G, IGF2BP1, IGF2BP3, IGFBP7, IK, IKBIP, ILF2, ILKAP, IMMT, IPO7, JUP, KIF2C, KIFC1, KPNA2, KPNA4, L2HGDH, LAMB1, LAMP1, LASP1, LCP1, LGTN, LMNA, LMNB1, LMNB2, LOX, LPCAT1, LPP, LRPPRC, LUC7L2, LUC7L3, LYAR, MAK16, MAPK14, MAPK3, MATR3, MBLAC2, MCAT, MCCC1, MCM3, MCM5, MCM6, MECR, METTL14, METTL16, MFAP1, MFN1, MKI67, MLKL, MORF4L2, MPST, MRPL1, MRPL37, MRPL38, MRPL4, MRPL44, MRPL45, MRPS27, MRPS35, MRPS9, MRTO4, MTCH2, MTO1, MTREX, MYBBP1A, MYH9, NACA, NADK2, NAPRT, NDC80, NDE1, NDEL1, NDUFA10, NDUFA9, NDUFAF7, NDUFS1, NDUFS2, NDUFV1, NELFB, NGDN, NIBAN2, NID2, NINL, NLE1, NMD3, NONO, NOP56, NOP58, NPLOC4, NUCLEOLIN, NUF2, NUMA1, NUP50, NUP85, NUP98, NUSAP1, NXF1, OCIAD1, OXCT1, OXCT2, PABPC4, PABPC5, PABPN1, PARVA, PCOLCE, PCYT1A, PDCD6IP, PDLIM7, PELP1, PHAX, PHB2, PITPNB, PLA2G4A, PLAA, PLEC, PLK1, PLOD1, PLS1, PNPT1, POFUT1, POLA2, POLDIP3, POTEE, PPP1CC, PRC1, PRDX4, PRIM2, PRKCI, PRKCSH, PRPF8, PRRC1, PRSS3, PSMA7, PSME3IP1, PTCD1, PTGES2, PTK2, PTPN1, PURB, RAB18, RACGAP1, RAD23A, RALY, RBM14, RBM22, RBM39, RBMX, RCL1, RCN1, RMDN3, RNASEH2A, RNPS1, RPL10A, RPL11, RPL13, RPL13A, RPL15, RPL18, RPL22, RPL29, RPL3, RPL4, RPL5, RPL6, RPL7, RPL7A, RPL8, RPLP0, RPS10, RPS11, RPS2, RPS3, RPS3A, RPS4X, RPS7, RPS8, RRP1, RRP15, RRP8, RSL1D1, RTCB, S100A8, S100A9, SAC3D1, SAMM50, SARNP, SCAMP3, SCARB1, SCCPDH, SCN4B, SDF4, SEC62, SERBP1, SERPINB5, SERPINH1, SF3A1, SF3A2, SF3A3, SF3B1, SF3B2, SF3B3, SGTA, SH2D4A, SLC1A5, SLC22A11, SLC25A11, SLC25A12, SLC25A13, SLC25A19, SLC25A34, SLC25A6, SLU7, SMARCA4, SMU1, SNRNP40, SNRNP70, SNRPA, SNRPB, SNW1, SPDL1, SPTAN1, SPTBN1, SRC, SRFBP1, SRSF1, SRSF10, SRSF2, SRSF4, SRSF5, SRSF6, SRSF7, ST13, STX10, SUPT6H, SURF6, SYNCRIP, SYNPO2L, TAF15, TANK, TBL1XR1, TCEA1, TFRC, THEMIS, TIMM44, TKFC, TMX3, TMX4, TOM1, TOMM40, TOMM70, TOR1A, TPR, TPX2, TRA2A, TRA2B, TRMT61A, TRNT1, TSG101, TSLIG3A, TSLIG3B, TSR1, TST, TTC1, TTC33, TTLL12, TUBAL3, TYMS, UBA52, UBC, UBLCP1, UPF1, UQCRC2, UTP15, UTP18, VDAC1, VDAC2, VIM, VTN, WDR18, WDR5, XPO1, XRCC5, XRCC6, XRN1, XRN2, YARS2, YBX3, ZNF326, ZNF638, ZRANB1
Column: pone.0058456.s005.xls-2_Decrease_in_S-Unnamed_1

Genes (1059): AAR2, AARS1, AARSD1, AASDHPPT, ABCE1, ABCF2, ABCF3, ABHD5, ACAA2, ACADM, ACAT1, ACAT2, ACBD3, ACLY, ACOT1, ACOT2, ACOT7, ACOT9, ACOX1, ACSL1, ACSL3, ACSL4, ACTA1, ACTB, ACTBL2, ACTC1, ACTG1, ACTG2, ACTL6A, ACTL8, ACTR1A, ACTR2, ACTR3, ACTR8, ACY1, ADK, ADPRS, ADRM1, ADSS2, AFG2B, AFG3L2, AGMAT, AGPS, AHCY, AHCYL1, AHSA1, AIFM1, AIMP1, AIMP2, AIP, AKR1A1, AKR1B1, AKR1C1, AKR1C3, AKT1S1, AKT2, ALDH16A1, ALDH1B1, ALDH2, ALDH3A1, ALDH7A1, ALDH8A1, ALDH9A1, ALDOA, ALDOC, ALKBH4, AMDHD2, ANAPC7, ANP32A, ANP32B, ANP32E, ANXA1, ANXA11, ANXA2, ANXA3, ANXA4, ANXA5, ANXA6, ANXA7, AP1M1, AP2M1, AP3M1, APEH, APEX1, APEX2, API5, APOBEC3G, ARCN1, ARHGAP1, ARPC1A, ASB6, ASNS, ASS1, ATF1, ATG3, ATIC, ATL2, ATP1B3, ATP5F1A, ATP5F1B, ATP5F1C, ATP6V0D1, ATP6V1A, ATP6V1B2, ATP6V1C1, ATP6V1D, ATP6V1E1, B4GALT1, BAG3, BASP1, BCAT1, BCAT2, BCCIP, BCS1L, BLMH, BLOC1S3, BLVRA, BPNT1, BRAT1, BRCC3, BRD1, BROX, BSG, BUB3, BYSL, BZW1, BZW2, C1QBP, C5orf22, C9orf78, CAD, CALD1, CALR, CAND1, CAP1, CAPG, CAPN2, CAPZA1, CAPZA2, CAPZB, CARM1, CARS1, CASK, CASP8, CAT, CBR1, CBS, CCAR2, CCDC124, CCDC178, CCDC43, CCDC47, CCT2, CCT3, CCT4, CCT5, CCT6A, CCT7, CCT8, CD2AP, CD2BP2, CD44, CDC123, CDC34, CDC37, CDC73, CDK1, CDK2, CDK4, CDK7, CDK9, CDKN2AIP, CDV3, CELF1, CFAP57, CHKA, CHMP2A, CHMP4A, CHMP5, CHORDC1, CIAPIN1, CKB, CKMT1A, CLIC1, CLINT1, CLNS1A, CLPB, CLPTM1L, CLPX, CLTA, CLTB, CLTC, CNN2, CNOT11, CNOT7, CNP, COASY, COL14A1, COPA, COPB1, COPE, COPG1, COPG2, COPS2, COPS3, COPS4, COQ8A, COQ9, CPNE1, CPNE3, CPS1, CPSF3, CPSF6, CPSF7, CPT2, CRK, CRLF1, CS, CSDE1, CSNK1A1, CSNK2A1, CSTF1, CSTF2, CTBP1, CTBP2, CTDSPL, CTH, CTNNA1, CTPS1, CTSD, CTTN, CUL3, CUL4A, CUX1, CWC15, CX3CR1, CYP1B1, DARS1, DBN1, DBNL, DBT, DCTN2, DDAH1, DDI2, DDOST, DDRGK1, DDX19A, DDX19B, DDX21, DDX56, DDX6, DECR1, DEK, DERA, DFFA, DHX15, DLAT, DLD, DLG3, DNAJA1, DNAJA2, DNAJA3, DNAJB4, DNAJC2, DNAJC7, DNAJC8, DNAJC9, DNM1L, DOHH, DPH5, DPP3, DPYSL2, DRG1, DRG2, DTWD1, ECH1, EEF1A1, EEF1A2, EEF1B2, EEF1G, EEF2, EFHD2, EHD4, EIF2AK2, EIF2B2, EIF2B4, EIF2S1, EIF2S2, EIF2S3, EIF3A, EIF3B, EIF3C, EIF3D, EIF3E, EIF3F, EIF3G, EIF3H, EIF3I, EIF3J, EIF3L, EIF4A1, EIF4A3, EIF4B, EIF4G1, EIF5B, ELP3, EMC2, EMD, ENG, ENO1, ENO2, ENO3, EPHX1, EPRS1, EPS8L2, ERCC1, ERP44, ESD, ESRRB, ESYT1, ETF1, ETFA, EXOSC2, EXOSC3, EXOSC6, EXOSC8, EXOSC9, EZR, FAF2, FAHD2A, FAM50A, FAM76A, FARSA, FARSB, FASN, FASTKD4, FDPS, FDXR, FEN1, FH, FHIP2B, FIGNL1, FKBP10, FKBP3, FKBP4, FKBP8, FKBP9, FLAD1, FLNA, FLNB, FN3KRP, FSCN1, FTH1, FTL, FTO, FUBP1, FUBP3, G3BP1, G3BP2, GALK1, GALNT2, GANAB, GAPDH, GART, GATAD2A, GATAD2B, GBE1, GCN1, GDA, GDI1, GDI2, GEMIN8, GEN1, GET3, GGH, GIPC1, GLMN, GLOD4, GLRX3, GLS, GLUD1, GMPPA, GMPPB, GMPR2, GNAI1, GNAI2, GNAI3, GNB1, GNB4, GNE, GNL1, GNL3L, GORASP2, GOT1, GOT2, GPATCH11, GPD1, GPD2, GPI, GPKOW, GPS1, GRSF1, GSK3B, GSPT1, GSR, GSS, GSTP1, GTF2B, GTF2E2, GTF2F1, GTF3C5, HADH, HADHA, HADHB, HARS1, HAT1, HAUS8, HAX1, HDAC1, HDAC2, HDGF, HDHD5, HEATR3, HEXA, HEXIM1, HIBADH, HLA-A, HLA-B, HMBS, HMG20B, HMGN5, HMOX2, HNRNPK, HNRNPM, HNRNPUL1, HPDL, HROB, HSD17B12, HSD17B4, HSD17B8, HSP90AA1, HSP90AB1, HSPA4, HSPA4L, HSPA5, HSPA6, HSPA8, HSPA9, HSPBP1, HYOU1, IARS1, IBA57, IDH1, IDH2, IDH3A, IDH3B, IGBP1, ILF3, ILK, IMPDH1, IMPDH2, INTS14, INTS15, INTS2, INTS9, IPO5, IQGAP1, IRF2BP1, IRF2BP2, IRGQ, ISOC1, ISY1, ITGA3, ITGB1, IVD, KARS1, KDM6A, KHDRBS1, KHSRP, KIF5B, KLC1, KPNA1, KPNA3, KPNA6, KPNB1, KTI12, KYNU, LACTB2, LANCL1, LAP3, LARP1, LARS1, LDHA, LDHB, LEMD2, LETM1, LGALS3BP, LIPT2, LMAN1, LMAN2, LRPAP1, LRRC47, LRRC59, LRRFIP1, LSG1, LTA4H, MAD1L1, MAGEA1, MAOB, MAP2K1, MAP2K2, MAP4, MAPK1, MAPKAP1, MAPRE1, MARF1, MARK2, MAT2A, MAT2B, MBD3, MBNL1, MCCC2, MCL1, MCM2, MCM4, MCM7, MCMBP, MDH1, MDH2, ME1, MEMO1, METAP2, METTL1, MISP, MMP27, MNMIP1, MOCOS, MORF4L1, MPG, MRE11, MRGBP, MRI1, MRM1, MRPL15, MRPL39, MRPS22, MRPS30, MRPS5, MSN, MTA2, MTDH, MTERF4, MTHFD1, MTRR, MVB12A, MYCBPAP, MYG1, MYH10, MYOF, NACC1, NAE1, NAF1, NAMPT, NANS, NAP1L1, NAP1L4, NAPA, NARS1, NARS2, NASP, NBEA, NCBP1, NCLN, NCOA7, NDRG1, NDRG3, NDUFAF5, NECAP2, NELFCD, NELFE, NFS1, NHERF1, NIF3L1, NLN, NME7, NMRAL1, NMT1, NOB1, NOC4L, NOL3, NOL7, NOLC1, NOP9, NOSIP, NPEPPS, NPM1, NQO1, NRBP1, NSF, NSFL1C, NSMCE3, NSUN2, NSUN4, NT5C2, NT5DC1, NUCB1, NUDC, NUDT5, NUDT9, NUFIP2, NUP155, NUP42, NUP54, NUP62, NUP93, NXN, OGDH, OLA1, ORC3, OTUB1, OTULIN, OXSR1, P4HA1, P4HA2, P4HB, PA2G4, PAAF1, PABPC1, PABPC1L, PABPC3, PACSIN2, PACSIN3, PAF1, PAFAH1B1, PAICS, PAIP1, PAK2, PALLD, PAPSS1, PARP1, PAWR, PBDC1, PBK, PCBP1, PCBP2, PCID2, PCK2, PCNA, PCNT, PDCD2L, PDCD4, PDHA1, PDHB, PDHX, PDIA3, PDIA4, PDIA6, PDLIM5, PDSS2, PDXK, PDXP, PELO, PEPD, PFAS, PFKL, PFKP, PGAM1, PGAM2, PGAM5, PGD, PGK1, PGK2, PGM1, PGP, PHB1, PHF6, PHGDH, PI4K2A, PICALM, PIGK, PIH1D1, PIP4K2C, PIR, PKM, PLCB3, PLIN2, PLIN3, PLS3, PMPCA, PMPCB, PNKP, PNP, PODXL, POLB, POLD2, POLD3, POLR1C, POLR1E, POLR2C, PON2, POR, POTEF, PPA1, PPA2, PPAT, PPCS, PPID, PPIE, PPM1F, PPM1G, PPME1, PPOX, PPP1CA, PPP1CB, PPP1R2, PPP1R21, PPP1R7, PPP2CA, PPP2CB, PPP2R1A, PPP2R1B, PPP2R2A, PPP2R5D, PPP2R5E, PPP3CA, PPP4C, PPP5C, PPT1, PQBP1, PRCC, PRDX1, PRDX2, PRDX3, PRDX6, PREP, PRIM1, PRKACA, PRKAR1A, PRKAR2A, PRMT1, PRMT5, PRMT7, PRORP, PRPF19, PRPF31, PRPF4, PRPS1, PRPS2, PRPSAP1, PRPSAP2, PRSS21, PSAT1, PSIP1, PSMA1, PSMA2, PSMA4, PSMB6, PSMC1, PSMC2, PSMC3, PSMC4, PSMC5, PSMC6, PSMD1, PSMD11, PSMD12, PSMD13, PSMD14, PSMD2, PSMD3, PSMD4, PSMD5, PSMD6, PSMD7, PSME2, PSME3, PSMF1, PSMG1, PSPC1, PTBP1, PTEN, PTER, PTGR1, PTGS2, PTPN11, PUF60, PURA, PUS1, PUS7, PYCR1, PYCR2, QDPR, QKI, QTRT1, RAB10, RAB8A, RABEP2, RABGGTB, RACK1, RAD23B, RAE1, RAN, RANGAP1, RAP1GDS1, RARS1, RASGRF1, RAVER1, RBBP4, RBBP7, RBM4, RBM7, RCC1, RCC2, RCN2, RDH11, RDH13, RDX, REPIN1, RFC2, RFC3, RFC4, RIMOC1, RNF8, RNH1, RNMT, RNPEP, RO60, RPA1, RPA2, RPAP3, RPL23A, RPN1, RPN2, RPRD1A, RPRD1B, RPS5, RPS6, RPSA, RPUSD2, RRBP1, RRM1, RUVBL1, RUVBL2, SAAL1, SAE1, SAMHD1, SARS2, SCFD1, SCRN2, SDCBP, SDHA, SEC23A, SEC23B, SEC24C, SELENBP1, SEPHS1, SEPTIN10, SEPTIN11, SEPTIN7, SEPTIN9, SERPINB1, SERPINB6, SET, SETD3, SETD7, SF1, SFPQ, SFXN1, SGF29, SH3GL1, SH3GLB1, SH3GLB2, SHMT1, SHMT2, SKIC8, SLC12A9, SLC25A22, SLC25A24, SLC25A3, SLC25A5, SLC3A2, SLC7A5, SMAD9, SMARCD1, SMARCD2, SMARCE1, SMS, SMUG1, SND1, SNRNP200, SNTB2, SNX1, SNX2, SNX5, SNX6, SNX9, SORD, SPAST, SQOR, SQSTM1, SRA1, SRM, SRP68, SRP72, SRPRA, SRRM2, SRRT, SSB, SSR1, STAMBP, STARD9, STIP1, STK25, STOML2, STRAP, STUB1, STX12, STX4, STXBP1, SUCLA2, SUCLG1, SUCLG2, SUGP1, SUGT1, SULT1A3, SUMF2, SYAP1, SYMPK, SYNE1, TALDO1, TARDBP, TARS1, TBC1D13, TBCB, TBCE, TCHH, TCOF1, TCP1, TCP11L1, TERF2IP, TES, TFG, THOP1, THSD1, THUMPD1, THUMPD3, TIMM50, TIPRL, TKT, TLN1, TMEM43, TMPO, TMX1, TNPO1, TOE1, TOMM34, TOP2A, TOR1AIP1, TPBG, TPI1, TPM3, TPM4, TPMT, TPP1, TRAP1, TRIM28, TRIM29, TRIM4, TRIP13, TRIP6, TRMT1, TRMT10C, TRMT5, TRMT6, TSFM, TSNAX, TTC4, TTI2, TUBA1A, TUBA1B, TUBA1C, TUBA4A, TUBB, TUBB2A, TUBB3, TUBB4B, TUBB6, TUBB8, TUBG1, TUFM, TWF1, TWF2, TXLNA, TXLNG, TXNDC5, TXNL1, TXNRD1, U2AF2, UAP1, UAP1L1, UBA1, UBA3, UBAP2L, UBE2R2, UBE2Z, UBFD1, UBQLN2, UBQLN4, UBR7, UBXN1, UBXN7, UCHL5, UFD1, UGDH, UGP2, UGT1A9, ULK3, UMPS, UQCRC1, UROD, USP10, USP14, USP5, VARS1, VASP, VAT1, VCL, VCP, VPS26A, VPS35, VPS4A, VPS4B, VRK1, VTA1, WARS1, WASL, WBP2, WDR1, WDR55, WDR77, WRAP53, XPA, XPNPEP1, XRCC1, YARS1, YBX1, YME1L1, YTHDF2, YTHDF3, YWHAB, YWHAE, YWHAG, YWHAQ, YWHAZ, ZC3H15, ZFAND1, ZNF207, ZNF622, ZPR1
Column: pone.0058456.s005.xls-3_No_Change_in_S-Unnamed_1

Genes (789): AAR2, AARS1, AASDHPPT, ABCE1, ABCF3, ABHD5, ACAA2, ACAT1, ACBD3, ACLY, ACOT2, ACOT7, ACOT9, ACOX1, ACSL3, ACTA1, ACTB, ACTC1, ACTG1, ACTG2, ACTL6A, ACTR1A, ACTR2, ACTR3, ACTR8, ACY1, ADK, ADPRS, ADRM1, ADSS2, AFG2B, AGMAT, AGPS, AHCY, AHCYL1, AIFM1, AIMP1, AIMP2, AKR1A1, AKR1B1, AKR1C1, AKR1C3, AKT1S1, AKT2, ALDH1B1, ALDH2, ALDH3A1, ALDH7A1, ALDH8A1, ALDH9A1, ALDOA, ALDOC, ALKBH4, AMDHD2, ANP32A, ANP32B, ANP32E, ANXA1, ANXA3, ANXA4, ANXA5, ANXA7, AP2M1, APEH, APEX1, API5, APOBEC3G, ARCN1, ARHGAP1, ARPC1A, ASB6, ASNS, ASS1, ATF1, ATG3, ATIC, ATP1B3, ATP5F1A, ATP5F1B, ATP5F1C, ATP6V0D1, ATP6V1A, ATP6V1B2, ATP6V1C1, ATP6V1D, ATP6V1E1, B4GALT1, BAG3, BASP1, BCAT1, BCAT2, BLMH, BLVRA, BPNT1, BRCC3, BRD1, BROX, BSG, BYSL, BZW1, BZW2, C5orf22, C9orf78, CALD1, CALR, CAP1, CAPG, CAPN2, CAPZB, CARM1, CARS1, CASK, CASP8, CAT, CBR1, CBS, CCAR2, CCDC124, CCDC178, CCDC43, CCDC47, CCT2, CCT3, CCT4, CCT5, CCT6A, CCT7, CCT8, CD2AP, CDC123, CDC34, CDC37, CDC73, CDK2, CDK4, CDK7, CDK9, CDKN2AIP, CDV3, CELF1, CFAP57, CHKA, CHMP2A, CHMP4A, CHMP5, CIAPIN1, CKB, CKMT1A, CLIC1, CLINT1, CLNS1A, CLPB, CLTA, CLTB, CNN2, CNOT11, CNOT7, CNP, COASY, COL14A1, COPA, COPB1, COPE, COPG1, COPG2, COPS2, COPS3, COPS4, CPNE1, CPNE3, CPS1, CPSF3, CPSF7, CPT2, CRK, CRLF1, CSDE1, CSNK1A1, CSNK2A1, CSTF1, CSTF2, CTBP1, CTBP2, CTDSPL, CTH, CTNNA1, CTPS1, CUL3, CUL4A, CWC15, CX3CR1, CYP1B1, DARS1, DBN1, DBNL, DBT, DCTN2, DDRGK1, DDX19A, DDX19B, DDX6, DECR1, DEK, DERA, DFFA, DLG3, DNAJA3, DNAJB4, DNAJC2, DNAJC7, DNAJC8, DNAJC9, DNM1L, DOHH, DPP3, DPYSL2, DRG1, DTWD1, ECH1, EEF1A1, EEF1A2, EEF1B2, EEF1G, EEF2, EFHD2, EHD4, EIF2B2, EIF2B4, EIF2S1, EIF2S2, EIF2S3, EIF3A, EIF3B, EIF3C, EIF3D, EIF3E, EIF3F, EIF3G, EIF3H, EIF3I, EIF3J, EIF4A1, EIF4B, ELP3, EMD, ENG, ENO1, ENO2, ENO3, EPRS1, EPS8L2, ERCC1, ESD, ESRRB, ETF1, ETFA, EXOSC2, EXOSC3, EXOSC6, EXOSC8, EXOSC9, EZR, FAF2, FAHD2A, FAM50A, FAM76A, FARSA, FARSB, FASTKD4, FDPS, FEN1, FH, FHIP2B, FIGNL1, FKBP10, FKBP3, FKBP8, FKBP9, FLAD1, FLNA, FN3KRP, FSCN1, FTL, FTO, FUBP1, FUBP3, G3BP1, GALK1, GALNT2, GAPDH, GART, GATAD2A, GATAD2B, GBE1, GCN1, GDA, GDI1, GDI2, GEN1, GET3, GIPC1, GLOD4, GLRX3, GMPPA, GMPPB, GNAI3, GNB1, GNE, GNL1, GORASP2, GOT1, GPATCH11, GPI, GPKOW, GPS1, GSK3B, GSPT1, GSR, GSS, GSTP1, GTF2B, GTF2E2, GTF2F1, GTF3C5, HADH, HADHA, HADHB, HARS1, HAT1, HAUS8, HAX1, HDAC1, HDAC2, HDGF, HEATR3, HEXIM1, HIBADH, HLA-B, HMBS, HMG20B, HMGN5, HNRNPK, HPDL, HSD17B12, HSP90AB1, HSPA5, HSPA6, IARS1, IDH1, IDH2, IDH3A, IGBP1, ILK, IMPDH1, IMPDH2, INTS15, INTS2, IRF2BP1, IRGQ, ISOC1, ITGA3, ITGB1, KARS1, KHDRBS1, KHSRP, KIF5B, KLC1, KPNA1, KTI12, KYNU, LANCL1, LAP3, LARP1, LARS1, LDHA, LDHB, LEMD2, LETM1, LIPT2, LRPAP1, LRRC47, LRRC59, LRRFIP1, LTA4H, MAD1L1, MAGEA1, MAOB, MAP2K1, MAP2K2, MAP4, MAPK1, MAPKAP1, MAPRE1, MARK2, MAT2A, MAT2B, MBD3, MBNL1, MCMBP, MDH1, ME1, MEMO1, METAP2, METTL1, MISP, MNMIP1, MORF4L1, MRI1, MRM1, MSN, MTDH, MVB12A, MYCBPAP, MYG1, MYH10, NAE1, NAF1, NAMPT, NANS, NAP1L1, NAP1L4, NAPA, NARS1, NASP, NBEA, NCBP1, NCOA7, NDRG3, NECAP2, NELFCD, NELFE, NHERF1, NME7, NMRAL1, NOB1, NOL3, NOLC1, NOSIP, NPEPPS, NQO1, NRBP1, NSF, NSFL1C, NSUN2, NT5C2, NT5DC1, NUDC, NUDT5, NUFIP2, NUP54, NUP62, OLA1, OTUB1, OTULIN, OXSR1, P4HA2, P4HB, PA2G4, PAAF1, PABPC3, PACSIN3, PAF1, PAFAH1B1, PAICS, PAIP1, PAK2, PALLD, PAPSS1, PARP1, PBDC1, PBK, PCBP1, PCBP2, PCK2, PCNA, PCNT, PDCD4, PDHA1, PDLIM5, PELO, PEPD, PFAS, PFKL, PGAM1, PGAM2, PGD, PGK1, PGM1, PGP, PHF6, PHGDH, PI4K2A, PICALM, PIH1D1, PIP4K2C, PIR, PKM, PLIN3, PLS3, PNKP, PNP, PODXL, POLB, POLD2, POLD3, POLR1C, POLR1E, POLR2C, POR, POTEF, PPA1, PPA2, PPAT, PPCS, PPID, PPM1F, PPM1G, PPME1, PPOX, PPP1CA, PPP1R2, PPP1R7, PPP2CA, PPP2CB, PPP2R1A, PPP2R1B, PPP2R2A, PPP2R5D, PPP2R5E, PPP3CA, PPP4C, PPP5C, PQBP1, PRCC, PRDX1, PRDX3, PRDX6, PREP, PRKACA, PRKAR1A, PRKAR2A, PRMT1, PRMT5, PRMT7, PRPF4, PRPS2, PRPSAP2, PRSS21, PSAT1, PSMA1, PSMA2, PSMA4, PSMC1, PSMC2, PSMC3, PSMC4, PSMC5, PSMC6, PSMD1, PSMD11, PSMD12, PSMD13, PSMD14, PSMD3, PSMD4, PSMD5, PSMD6, PSMD7, PSME2, PSME3, PSMF1, PSMG1, PTBP1, PTEN, PTER, PTGR1, PTPN11, PYCR1, QDPR, QKI, QTRT1, RAB8A, RABEP2, RABGGTB, RACK1, RAD23B, RAN, RANGAP1, RAP1GDS1, RARS1, RAVER1, RBBP4, RBBP7, RBM4, RBM7, RCC1, RCC2, RDH11, RDX, REPIN1, RFC2, RFC3, RFC4, RIMOC1, RNF8, RNH1, RNMT, RNPEP, RO60, RPA2, RPAP3, RPL23A, RPS6, RPSA, RPUSD2, RUVBL1, RUVBL2, SAAL1, SAE1, SCFD1, SCRN2, SDCBP, SEC23A, SEC23B, SEC24C, SELENBP1, SEPTIN10, SEPTIN11, SEPTIN9, SERPINB1, SERPINB6, SET, SETD3, SETD7, SFXN1, SGF29, SH3GL1, SH3GLB2, SHMT2, SKIC8, SLC25A24, SLC3A2, SLC7A5, SMAD9, SMARCD1, SMARCD2, SMARCE1, SMS, SMUG1, SND1, SNX1, SNX2, SNX5, SNX6, SNX9, SORD, SPAST, SQOR, SQSTM1, SRA1, SRM, SRP68, SRP72, SRPRA, SRRM2, SRRT, SSB, STAMBP, STK25, STRAP, STUB1, STX12, STXBP1, SUCLA2, SUCLG1, SUCLG2, SUGP1, SUMF2, SYAP1, SYNE1, TALDO1, TARS1, TBC1D13, TBCB, TBCE, TCHH, TCP1, TCP11L1, TERF2IP, TES, TFG, THOP1, THSD1, THUMPD1, THUMPD3, TIPRL, TKT, TLN1, TMPO, TMX1, TNPO1, TOE1, TOP2A, TPBG, TPI1, TPM3, TPM4, TPMT, TPP1, TRIM28, TRIM29, TRIM4, TRIP13, TRIP6, TRMT1, TRMT6, TSFM, TSNAX, TTI2, TUBA1A, TUBA1B, TUBA1C, TUBA4A, TUBB, TUBB2A, TUBB3, TUBB4B, TUBB6, TUBB8, TUBG1, TUFM, TWF1, TWF2, TXLNA, TXLNG, TXNL1, TXNRD1, UAP1L1, UBA1, UBA3, UBAP2L, UBE2R2, UBE2Z, UBFD1, UBQLN2, UBQLN4, UBR7, UBXN1, UBXN7, UCHL5, UFD1, UGDH, UGP2, UGT1A9, ULK3, UMPS, UROD, USP10, USP14, USP5, VARS1, VASP, VAT1, VPS26A, VPS35, VPS4A, VPS4B, VRK1, VTA1, WARS1, WBP2, WDR1, WDR55, WDR77, XPNPEP1, XRCC1, YARS1, YME1L1, YTHDF3, YWHAB, YWHAE, YWHAG, YWHAQ, YWHAZ, ZC3H15, ZFAND1, ZNF207, ZNF622, ZPR1
Column: pone.0058456.s005.xls-4_No_Change_in_any_condition-Unnamed_1

Genes (231): ABCA5, ACCSL, ADAM20, ADPGK, AK5, AKAP12, AKAP9, ALG5, ANK3, ANKHD1, ANKRD11, ANKRD50, APRT, ARAF, ARAP2, ARHGAP31, ARHGAP35, ASB2, ATP4A, ATP8B4, ATR, AXDND1, BHLHE22, BHMT, BRCA2, BRSK2, C1orf146, C6, CACNA1C, CACNA2D1, CAPN12, CAPN5, CARMIL3, CD38, CD4, CDH13, CEP104, CEP126, CEP170B, CEP290, CEP72, CHD3, CHD6, CHST14, CIB2, CKAP2L, CNBD1, CNTRL, COL21A1, COL5A1, CSF2RA, CSRP1, CTTNBP2, CYLD, DACT1, DCAF8L2, DCBLD1, DDN, DENND1A, DENND2B, DHX36, DHX38, DLG4, DNAJB12, DSTYK, EDEM1, EPB41L1, ERC1, ERGIC2, ESPL1, ETHE1, F2R, F8, FAM13A, FAM161B, FAM174B, FBLN7, FMNL1, FMOD, FNTA, FRMPD3, GALNT16, GALNT17, GATA5, GC, GFRA3, GNAS, GPATCH1, GPHRB, GPRASP1, GPRASP3, GRAMD2A, GSPT2, H2BC12, HBB, HECTD1, HSD17B7, HTR1E, IGSF9B, IKZF2, IL34, INO80B, INSR, INTS6L, KANK1, KCNAB2, KIAA0586, KIF13B, KIF26A, KIF5C, LAMA1, LAMB2, LANCL3, LOC400499, LRFN1, LRP2, LRP6, LRRC53, LRRFIP2, LYST, MAB21L4, MADD, MAP3K13, MAST3, MBD3L1, MED12, MEGF6, MFGE8, MLPH, MMACHC, MRNIP, MTA1, MTCL3, MTSS2, MUS81, MYO1D, MYOC, NAXE, NCOR1, NDC1, NOTCH2, NOTCH4, NPHP4, NRXN3, NUP58, OGG1, OSBPL6, PCDHGA10, PCNX3, PIK3C2A, PLEKHM3, PPFIBP2, PPP1R26, PPP6R3, PREPL, PREX1, PREX2, PRMT3, PRPF8, PSD, PSG6, PSMB2, PSMC3IP, PSMG2, PTPA, PTPN9, RABEP1, RASA3, RCOR1, RENBP, RHOG, RP1L1, RPE, RPS6KB1, RREB1, RSBN1, RUSC2, SBF2, SCYL2, SH3KBP1, SHANK2, SHQ1, SIGIRR, SKIL, SLBP, SLC13A3, SLC5A8, SMAP2, SOAT1, SOCS1, SOWAHB, SPIDR, SRP54, SRSF9, STARD5, STK24, STT3A, SUV39H1, SVOPL, TBC1D2B, TBR1, TDRD12, TET3, TLN2, TMEM214, TMOD2, TMTC1, TOP2B, TOPAZ1, TRIM3, TRMT61B, TRPC6, TRPM1, TRPV1, TSKS, UBA2, USF3, USP6, VPS39, WBP11, WDFY4, WDR12, WDR46, WRAP53, XPO4, ZBTB9, ZNF101, ZNF177, ZNF215, ZNF683, ZNF729
Column: pone.0058456.s005.xls-5_No_Quant_Data-Unnamed_1

Genes (70): ADAR, AP1B1, APOO, ASPG, AURKB, C6orf58, CAPG, CBS, CDC5L, CDK12, CHAF1B, CHP1, CISD1, CKS1B, COPA, CPSF6, DCD, DNM2, EEA1, EEF1D, EPPK1, ERO1A, FAS, FGF2, FSCN1, GIGYF2, GNAI2, GSTP1, H2AZ1, HNRNPM, HSPB1, KIF2C, LCN1, LIN7C, LMNA, MCM7, MTX2, MYH9, NAA38, NOC3L, NSDHL, NUCB1, NUP35, NUP93, PDIA3, PDIA4, PHF5A, PLEC, PPP1R12A, PPP2R1A, PRDX4, PTH2, RAB21, RAB2A, RBM3, RHOC, RPP14, SAR1B, SCPEP1, SEPTIN9, SFPQ, SPTAN1, SPTBN1, SSU72, TOMM22, TOMM34, TPP2, TYRP1, UQCR11, VAT1
Column: pone.0058456.s008.xls-2_Decrease_with_MG132-Unnamed_1
Caption: of S phase and 10% of G2 proteins (Figure 2B, and Tables S3.2 and **S4.2**)  Protein changes induced by MG132 treatment at the S/G2 transition and harvested 2 hrs later in G2 phase. (XLS)  Click here for additional data file

Paper: PMC3592840 (part 2 of 3)
